Paper: PMC3058709
Gene lists read by software from the paper's tables and supplementary files (Rummagene). Names were converted to human gene symbols, whatever the organism studied; row order is not kept.

Column: z381166.nxml--Gene
Caption: **Table 2**  Comparison of experimentally identified SF-1 targets to published adrenocortical tumor expression datasetsANGPT2SHMT2YKT6TBRG4SLC31A2PCSK6SPARCRGS3KPNA4TSPAN17DOLKATAD2CREB5LPCAT4NR6A1CDC20KIF3C
Genes (25): ACTL7B, ADPRHL1, ANGPT2, ATP4B, CACNA1B, CAND2, CHGA, DCUN1D2, DOLPP1, DUSP19, GLI2, MIF, MRPS24, NEIL1, NLRP4, PDE6B, PLXNB1, RRP1, S1PR4, SSUH2, TMEM147, TUBGCP5, UBE2D4, VPS18, XPA

Column: z381166.nxml--SF-1_target
Genes (17): ANGPT2, ATAD2, CDC20, CREB5, DOLK, FASTKD4, KIF3C, KPNA4, LPCAT4, NR6A1, PCSK6, RGS3, SHMT2, SLC31A2, SPARC, TSPAN17, YKT6
